Paper: PMC10168183
Gene lists read by software from the paper's tables and supplementary files (Rummagene). Names were converted to human gene symbols, whatever the organism studied; row order is not kept.

Column: Data_Sheet_2.xlsx-Table_S2-Unnamed_1
Caption: Click here for additional data file
Genes (54): ABTB1, ADAM8, ALKBH5, APOBEC3A, BLOC1S2, CDIPT, CIAO1, CPNE1, CPSF3, DDX60, FCGR3B, FRA10AC1, GGNBP2, H4C14, H4C15, IL1RN, JAK2, KANSL3, KPNA6, LAPTM4A, LILRB3, LY6E, MDH1, MFF, MRAS, MX2, NAV3, NCAPG2, NCF2, NDUFA5, NNT, NUP210, OAS2, PTGER4, PYCR2, RAB11FIP4, RETREG1, RGS14, RPL27, RPL27A, RPL37, RPL9, SHISA5, SLC2A1, SNRNP200, SPATS2L, SPOCK2, SRP9, STARD7, TERF2IP, TMEM127, TRDMT1, TWF2, VPS39

Column: Data_Sheet_2.xlsx-Table_S4-Table_S4_Differentially_expressed_genes_DEGs_FDR-corrected_p_value_0_1_l2fc_0_3_in_the_context_of_SAD
Caption: Click here for additional data file
Genes (10): ANAPC1, ARF3, DGKA, FGFBP2, MAPK3, MX1, PFKL, RGPD5, RGPD6, RGPD8

Column: Data_Sheet_2.xlsx-Table_S9-Table_S9_Genes_included_in_the_red_WGCNA_co-expression_module
Caption: Click here for additional data file
Genes (94): ACIN1, AKAP13, ANKFY1, ANKZF1, ANXA2, APAF1, CCDC125, CCDC142, CDC25B, CDK12, CHD8, CHST12, CHTOP, COX5A, CYP20A1, DDI2, DENND11, DICER1, DPP9, DYNC1LI2, EHBP1, EIF3K, EIF4G1, EVL, EWSR1, EXOC7, F2RL2, GALNT10, GATAD1, GIGYF2, GIMAP6, GINM1, GIT2, GNL3L, GOLGA8A, HECTD4, HEXIM1, IRF3, IRF9, ITGAL, KDM3B, KDM5A, KMT2C, KMT2D, KPNA6, MAP4K4, MAVS, MNT, MYO1G, NFKB2, NHSL2, NPIPB11, NPIPB12, NPIPB13, NR2C2, PAGR1, PCNX1, PCSK7, PGPEP1, PIK3CA, POLR2J2, PTPN7, RC3H1, RICTOR, RNF216, RRBP1, RREB1, SAFB2, SFSWAP, SLC35E3, SMIM7, SQSTM1, STMN1, STX17, TCP11L2, TOP3A, TRIM56, TRMT10B, TSC2, TTLL3, TUBGCP2, UBE2Z, UBR4, UQCRFS1, USP33, YTHDF2, ZC3H18, ZFYVE16, ZNF445, ZNF587, ZNF609, ZNF611, ZNF706, ZSCAN29

Column: Data_Sheet_2.xlsx-Table_S10-Table_S10_Genes_included_in_the_greenyellow_WGCNA_co-expression_module
Caption: Click here for additional data file
Genes (66): ADPGK, AGO4, AP3D1, AP5B1, APOBR, ARHGAP26, BCORL1, C3orf62, C5AR2, C6orf89, CCDC69, CD82, CDK11B, CKAP4, CREBBP, CSF2RA, CSF3R, DGLUCY, FAM53C, FBXO21, GLT1D1, HDAC7, IL17RA, INKA2, IRF1, ISG20L2, KLF6, KMT2B, KRR1, KY, LILRB3, LRP10, LRRFIP1, MIDN, MLKL, MLXIP, MON1B, MTMR3, NCKAP1L, NOCT, ORAI2, OSTM1, PLEKHA1, PLEKHM3, PREPL, PSMD12, RAF1, RBBP5, RUNDC1, SIK3, SKIC8, SLC11A1, SLC25A36, SLC66A3, SLCO3A1, SPAST, STAT3, TECPR1, TGOLN2, TLR6, TMEM263, TYMP, UBN1, UNC13D, ZKSCAN1, ZNF106

Column: Data_Sheet_2.xlsx-Table_S11-Table_S11_Genes_included_in_the_turquoise_WGCNA_co-expression_module
Caption: Click here for additional data file
Genes (1650): A2M, AACS, AAGAB, AARS1, AASDH, AATF, ABCA5, ABCC5, ABCF1, ABHD17B, ABI1, ACBD6, ACLY, ACO1, ACOT9, ACSF3, ACTG1, ACTN1, ACTR10, ACTR1B, ACTR3, ADAM10, ADAM19, ADAP2, ADAR, ADD3, ADGRL1, ADH5, ADIPOR2, ADNP, ADRB2, ADSL, AFF3, AFF4, AGAP4, AGER, AGFG1, AGO1, AGPAT3, AGTPBP1, AHCYL1, AHNAK, AIF1, AIFM1, AK2, AKAP11, AKAP17A, AKAP8, AKNA, AKR7A2, ALDH3B1, ALG11, ALPK1, AMBRA1, AMFR, AMZ2, ANAPC13, ANAPC4, ANKIB1, ANKLE2, ANKRD10, ANKRD27, ANKRD28, ANKRD54, ANKS1A, ANP32E, ANTXR2, ANXA5, ANXA7, AP1G1, AP3B1, AP3S1, AP3S2, AP5M1, APBB1IP, APH1A, APH1B, API5, APMAP, APOBEC3C, APOL2, APOL3, APPL1, APPL2, ARAP3, ARB2A, ARCN1, ARF1, ARF6, ARFIP1, ARHGAP24, ARHGAP27, ARHGAP35, ARHGAP4, ARHGAP9, ARHGDIB, ARHGEF3, ARHGEF6, ARIH1, ARL14EP, ARL17A, ARL17B, ARL4C, ARL5A, ARL6IP1, ARL6IP5, ARL8B, ARLN, ARMC1, ARMC10, ARMC8, ARMCX3, ARPC5, ARPC5L, ARPP19, ARRB2, ARSG, ASB7, ASB8, ATF2, ATG12, ATG16L2, ATG2B, ATMIN, ATP10D, ATP11A, ATP5F1A, ATP5F1B, ATP5MC2, ATP5MC3, ATP5MG, ATP5MGL, ATP5PB, ATP6V0A1, ATP6V0D1, ATP6V0E1, ATP6V1E1, ATP6V1E2, ATP6V1H, ATP8A1, ATXN7, AZI2, AZIN1, B2M, B3GALT4, B4GALT1, BACH1, BACH2, BAK1, BBC3, BBX, BCL11B, BCL2, BCL6, BCR, BFAR, BIN2, BIRC2, BIRC3, BIRC6, BLCAP, BLTP3B, BMS1, BNIP2, BRAF, BRCA2, BRCC3, BRD2, BRD7, BRD8, BRI3, BRI3BP, BRK1, BROX, BRPF1, BST1, BTAF1, BTD, BZW1, C11orf58, C15orf40, C16orf54, C19orf25, C19orf53, C1GALT1, C1orf52, C1orf56, C21orf91, C22orf39, C2orf68, C3orf38, C5AR1, C5orf22, CACUL1, CACYBP, CALCOCO2, CALM1, CALM2, CALR, CAMK2D, CAMK4, CAMLG, CAP1, CAPN15, CAPN7, CAPNS1, CAPRIN1, CAPRIN2, CAPZA2, CARD8, CARHSP1, CASC3, CASD1, CASK, CASP1, CASP2, CAT, CBLL1, CBR4, CBX1, CBX3, CBX6, CBX7, CCDC137, CCDC25, CCDC47, CCDC50, CCDC59, CCDC6, CCDC82, CCDC88B, CCDC90B, CCM2, CCND2, CCNL1, CCNT2, CCNY, CCNYL1, CCSAP, CCSER2, CCT2, CD164, CD2, CD247, CD2BP2, CD37, CD3D, CD3E, CD3G, CD4, CD48, CD5, CD59, CD63, CD8B, CD99, CD99L2, CDC42, CDC42EP3, CDC50A, CDK11A, CDK17, CDK5RAP2, CDKN1B, CDS2, CELF1, CEMIP2, CEP104, CEP120, CEP170, CEP250, CEP290, CEP57, CEP68, CEP78, CERS5, CERT1, CES2, CFAP36, CFAP97, CGGBP1, CHAF1A, CHCHD2, CHD3, CHD7, CHFR, CHM, CHMP1A, CHMP2A, CHMP4B, CHP1, CHST15, CHUK, CIITA, CINP, CISH, CLCC1, CLEC2D, CLEC7A, CLINT1, CLN5, CLNS1A, CLPP, CLPTM1L, CLPX, CLTB, CLTC, CMIP, CMTM3, CMTR1, CNIH1, CNIH4, CNOT11, CNOT6, CNOT6L, CNPY3, COG4, COLGALT1, COMMD2, COMMD7, COPA, COPB1, COPB2, COPS2, COPS6, COPS8, COQ10B, CORO1A, CORO2A, COX15, COX7A2, COX7A2L, CPD, CPEB3, CPNE3, CPNE5, CPPED1, CPQ, CPVL, CR1, CREB3L2, CREB5, CREBL2, CRIM1, CRIPT, CRLF3, CRTAM, CRTC3, CRYZL1, CSDE1, CSE1L, CSNK1D, CSTF3, CTBP1, CTNNBL1, CTSC, CTSD, CTSH, CTSS, CUL1, CUL5, CWF19L1, CXXC1, CYB5B, CYB5R1, CYBB, CYRIA, CYRIB, CYTH1, DAAM1, DAD1, DAGLB, DAP, DAP3, DAPK2, DAPP1, DAZAP1, DAZAP2, DCAF11, DCAF5, DCAF7, DCTN1, DCTN4, DCTN5, DCUN1D1, DDB1, DDX17, DDX23, DDX24, DDX5, DDX51, DDX56, DDX6, DEAF1, DECR1, DEDD2, DEF8, DENND10, DERL1, DFFA, DGCR2, DGKD, DGKZ, DHTKD1, DHX30, DHX38, DHX40, DHX8, DIDO1, DKC1, DLD, DLG1, DLST, DMTF1, DMXL1, DNAJA1, DNAJA3, DNAJB14, DNAJB6, DNAJC1, DNAJC24, DNAJC7, DNAJC8, DNM1L, DNM2, DNPEP, DOCK10, DOCK2, DPEP2, DPP8, DR1, DRAP1, DSTYK, DTX2, DUSP16, DUSP3, DUSP6, DUT, DVL3, DYNC1H1, DYNLL1, DYRK2, EBAG9, ECHDC2, EDF1, EDRF1, EEF1A1, EFCAB14, EFR3A, EFTUD2, EHMT2, EID1, EIF2S3, EIF3B, EIF3C, EIF3CL, EIF3D, EIF3H, EIF3I, EIF4E, EIF4E3, EIF4EBP2, EIF4G2, EIF4H, EIF5AL1, ELK3, ELMO1, ELMO2, ELOA, ELP2, EMB, EMC10, EMC8, EMILIN2, EML4, ENO1, ENTPD1, EP400, EPC1, EPN1, ERC1, ERCC3, ERCC4, ERCC8, ERP44, ERV3-1, ESD, ESYT2, ETFDH, ETNK1, ETV6, EVI2B, EXOC1, EXOC3, EXOSC6, EZH1, EZH2, F11R, FAM107B, FAM120A, FAM162A, FAM177A1, FAM222B, FAM3C, FAM43A, FAM8A1, FAM91A1, FASTKD4, FAU, FBXL17, FBXO11, FBXO33, FBXO45, FBXW2, FBXW7, FCGR2A, FDFT1, FEZ2, FGD3, FGFR1OP2, FIBP, FIG4, FKBP15, FLAD1, FLI1, FMNL3, FNBP1, FOSL2, FOXJ3, FRA10AC1, FRAT1, FRAT2, FRG1, FRYL, FTSJ3, FXR1, FXR2, FYB1, FYRD1, FYTTD1, GALC, GALM, GALNT1, GALNT6, GALNT7, GALT, GANAB, GANC, GATA3, GATAD2A, GATAD2B, GATD1, GBF1, GDF11, GDI1, GDI2, GGA1, GGPS1, GHITM, GIMAP1, GIMAP4, GIMAP7, GIMAP8, GLE1, GLIPR2, GLUL, GLYR1, GMCL1, GNA13, GNAI3, GNAQ, GNAS, GNB4, GNPTAB, GNS, GOLGA3, GOLPH3, GOLPH3L, GOPC, GPATCH2L, GPBP1L1, GPD2, GPI, GPR18, GPR65, GPSM2, GRAMD1A, GRHPR, GRPEL1, GRSF1, GSAP, GSTK1, GTF2A2, GTF2F1, GTF2F2, GTF3A, GTF3C4, GTPBP8, GYG1, GZMA, H1-10, H2AZ1, H2AZ2, H3-3A, H3-3B, H3-5, H6PD, HADHB, HAPSTR1, HAUS6, HCFC1, HCFC2, HDAC1, HDAC6, HDGFL3, HEATR5A, HECA, HELB, HEMK1, HERC2, HERC4, HERPUD2, HEXA, HGSNAT, HIBCH, HIF1A, HIPK2, HIPK3, HIVEP2, HLA-A, HLA-B, HLA-C, HLA-DPA1, HLA-DPB1, HLA-DRA, HM13, HMGCR, HMGN1, HNRNPA0, HNRNPA1, HNRNPA2B1, HNRNPC, HNRNPD, HNRNPDL, HNRNPH1, HNRNPH3, HNRNPK, HNRNPL, HNRNPR, HNRNPU, HNRNPUL1, HPCAL1, HRH2, HSBP1, HSD17B4, HSPA4, HSPA8, HTATIP2, HUWE1, HVCN1, IARS2, IBTK, ICE2, IDNK, IDS, IER2, IFFO1, IGF1R, IK, IKZF1, IL1R2, IL21R, IL27RA, IMMT, ING3, INSIG1, INTS10, IPO8, IPO9, IQGAP2, IQSEC1, IRAK4, IREB2, ISG20, IST1, ITFG1, ITGB1, ITGB2, ITK, ITM2A, ITPKB, ITPR1, ITPR2, ITPRIPL2, JADE2, JAK3, JMY, JRK, JTB, KARS1, KCTD12, KDM2A, KDM3A, KDM4A, KDM4B, KDM5C, KDM7A, KHDC4, KHDRBS1, KIAA1191, KIAA2013, KIDINS220, KIF13A, KIF13B, KIF1B, KIF1C, KLC1, KLF13, KLF7, KLHL20, KLHL24, KLHL8, KLHL9, KLRD1, KNOP1, KPNA4, KPNA5, KRABD5, KRAS, LAMP1, LAMP2, LAMTOR1, LAPTM4A, LARP1, LARP4B, LAT2, LCK, LCP1, LCP2, LDHA, LDHAL6A, LDLRAD4, LEF1, LEPROTL1, LHFPL2, LILRA1, LIN7C, LMBR1L, LMBRD1, LOC102724594, LONP2, LPAR2, LPIN2, LPP, LPXN, LRBA, LRCH3, LRPPRC, LRRC25, LRRC57, LRRK1, LRTOMT, LSM14A, LSM14B, LTAP1, LTB, LTN1, LUC7L2, LYAR, LYSMD1, MACF1, MACO1, MAFG, MAGOH, MAML2, MAN2B2, MAP1LC3B, MAP3K3, MAP3K5, MAP3K7, MAP7D1, MAPK1, MAPK14, MAPK1IP1L, MAPKAPK3, MARCKS, MARK2, MAX, MBD1, MBD4, MBD5, MBP, MBTPS1, MCPH1, MCUR1, MDH2, ME2, MEAF6, MECP2, MED10, MED13L, MED14, MED15, MED19, MED28, MED29, MED4, MEF2D, MEMO1, METRNL, METTL16, METTL8, METTL9, MFAP3, MFF, MFSD1, MFSD11, MGAT1, MGAT4A, MGAT5, MGRN1, MGST3, MIB1, MID1IP1, MINDY1, MINDY2, MITD1, MKLN1, MKNK1, MLLT10, MMADHC, MMGT1, MMP25, MOB1A, MORF4L1, MORF4L2, MORN3, MPC2, MPHOSPH9, MR1, MRFAP1, MRFAP1L1, MRPL30, MRPS27, MRPS5, MS4A6A, MS4A7, MSH6, MSL1, MSN, MT-CO2, MT-ND4L, MT2A, MTCH2, MTMR1, MYH10, MYL12B, MYSM1, NAA15, NAA60, NAE1, NAGK, NAIF1, NAMPT, NAP1L1, NAPG, NBPF14, NBR1, NCAPD2, NCBP3, NCKAP5L, NCOA4, NCOR1, NDRG1, NDRG3, NDST1, NDUFA1, NDUFA12, NDUFA9, NDUFAF1, NDUFB1, NDUFB8, NDUFB9, NDUFC1, NDUFS1, NEDD9, NEK1, NEK9, NEU1, NFATC3, NFKBIA, NFKBIZ, NFX1, NGLY1, NHLRC2, NIBAN3, NIPAL3, NKAPD1, NMT1, NMT2, NOL4L, NOL7, NOLC1, NOM1, NOMO3, NONO, NOSIP, NOTCH2, NPHP3, NPIPA1, NPIPA5, NPM1, NRBF2, NSF, NSL1, NSUN4, NTPCR, NUAK2, NUCKS1, NUDCD2, NUDT16L1, NUMA1, NUP133, NUP160, NUP210, NUP85, NUP98, NUTF2, OARD1, ODR4, OGA, OGDH, OGFOD1, OGFR, OGT, OPA1, OPA3, ORC4, ORMDL1, OSBP, OSBPL11, OSBPL9, OSGEPL1, OTUB1, OXR1, P2RY10, P2RY8, PABPC1L, PAFAH1B1, PAG1, PAK2, PAN3, PAPOLA, PAPOLG, PARP1, PARP4, PATL1, PAXBP1, PBRM1, PBX3, PCBD2, PCGF3, PCMT1, PCNP, PCNT, PCNX2, PDCD2, PDCD6IP, PDCD7, PDE3B, PDE4B, PDHB, PDLIM5, PDS5A, PDXDC1, PEAK1, PEBP1, PEX26, PGAM4, PGAP6, PGK1, PGM2L1, PGRMC2, PGS1, PHAX, PHC3, PHF11, PHF2, PHKB, PHKG2, PHLPP1, PHYKPL, PICALM, PIGT, PIK3C2A, PIK3CB, PIK3CD, PIK3CG, PIK3IP1, PIKFYVE, PITPNC1, PJA2, PKP4, PLCB2, PLCG1, PLCL2, PLEC, PLEKHO1, PLPBP, PLXDC2, PNKP, PNPLA8, PNPT1, PNRC2, POFUT4, POLD3, POLE3, POLG, POLK, POLM, POLR2A, POLR2B, POLR2D, POLR3A, POLR3D, POMP, PPFIA1, PPHLN1, PPIA, PPIE, PPM1F, PPM1G, PPP1CB, PPP1R12B, PPP1R15A, PPP1R18, PPP1R2, PPP1R21, PPP1R9B, PPP2R5A, PPP2R5E, PPP3CB, PPP3R1, PPP4R3B, PPP6R3, PRCP, PREP, PRH1, PRKAG2, PRKAR2A, PRKCA, PRKCSH, PRKDC, PRMT1, PRMT2, PRPF3, PRPF4, PRPF8, PRPS1, PRR13, PRRC1, PSMA1, PSMA3, PSMA7, PSMB1, PSMB2, PSMB5, PSMB9, PSMD11, PSMD13, PSME1, PSME3, PTDSS1, PTEN, PTK2B, PTMA, PTPN1, PTPN18, PTPN2, PTPN6, PTPRC, PTTG1IP, PUDP, PUM2, PURA, PWP1, PWP2, PWWP2A, PYCR2, PYGB, QKI, QRSL1, RAB11A, RAB11FIP1, RAB14, RAB18, RAB21, RAB22A, RAB27A, RAB2A, RAB31, RAB3GAP2, RAB4A, RAB8A, RAB8B, RABIF, RABL6, RAC1, RACK1, RAD23B, RALGDS, RAN, RAP1A, RAP1GDS1, RAP2A, RAP2B, RAPGEF1, RASA3, RASGRP2, RASSF2, RASSF4, RB1, RBBP4, RBL2, RBM12, RBM12B, RBM17, RBM22, RBM26, RBM27, RBM28, RBM4, RBM43, RBMX, RBPJ, RCHY1, RCOR1, REEP5, RERE, REV1, REXO2, RFK, RFX1, RGL2, RHOA, RHOB, RHOH, RHOQ, RILPL2, RING1, RIPK1, RIPK2, RIT1, RLF, RMND1, RMP64, RNASET2, RNF114, RNF139, RNF145, RNF149, RNF34, RNF38, RNF44, RNMT, RNPEP, RP9, RPA1, RPF1, RPL11, RPL12, RPL13, RPL13A, RPL18, RPL18A, RPL19, RPL21, RPL22, RPL24, RPL28, RPL32, RPL35, RPL35A, RPL36, RPL36AL, RPL37, RPL37A, RPL38, RPL4, RPL5, RPL6, RPL7A, RPLP0, RPLP1, RPLP2, RPN1, RPRD1B, RPS12, RPS16, RPS18, RPS19, RPS20, RPS27A, RPS8, RRAGA, RRAGC, RRM2B, RRP8, RSPH3, RSRP1, RTN3, RTN4, RTRAF, RUBCNL, RUFY1, RUFY3, RUNX3, S100A4, S100A6, S100Z, SACM1L, SAMM50, SARAF, SART3, SBF1, SBF2, SCAF8, SCAMP2, SCAMP4, SCNM1, SCRIB, SCYL2, SDCCAG8, SDF4, SDHA, SEC11A, SEC16A, SEC23A, SEC23IP, SEC24B, SEC24D, SEC31A, SEC62, SECISBP2, SECTM1, SEL1L, SEL1L3, SELENOS, SEMA4D, SEPTIN11, SEPTIN9, SERINC1, SERP1, SERPINB1, SERPINB6, SERTAD2, SESN2, SESTD1, SETD1B, SF1, SF3A1, SF3B1, SF3B2, SFT2D1, SFXN5, SGK1, SH2B3, SH2D3C, SH3BGRL, SH3BP2, SH3GLB1, SH3KBP1, SHOC2, SIDT2, SIPA1L2, SIRPA, SKIL, SKP1, SLAIN2, SLC15A4, SLC25A3, SLC2A3, SLC2A4RG, SLC31A2, SLC35E1, SLC36A1, SLC38A2, SLC39A10, SLC39A9, SLC4A7, SLC8A1, SMARCA4, SMNDC1, SMPD1, SNAP23, SNN, SNRK, SNRNP27, SNRPB2, SNRPC, SNRPD2, SNW1, SNX1, SNX2, SNX22, SNX5, SOD1, SON, SORL1, SORT1, SOS1, SOX4, SPAG7, SPATA1, SPATA13, SPCS1, SPCS2, SPCS3, SPG21, SPG7, SPOCK2, SPOPL, SPRING1, SPRTN, SPTLC1, SPTLC2, SRGAP2, SRGAP2B, SRGAP2C, SRI, SRP14, SRP54, SRPK2, SRPRB, SRRM1, SRRM2, SRSF10, SRSF3, SRSF6, SRSF7, SS18, SSB, SSBP1, SSH2, SSR2, SSR4, SSRP1, ST3GAL1, ST3GAL2, ST6GAL1, ST8SIA4, STAG1, STAG2, STAM, STARD7, STIM2, STK10, STK25, STK40, STRAP, STRBP, STRN, STX12, STX4, SUB1, SUCO, SUGP2, SULT1A1, SUMO1, SUMO2, SUPT6H, SUSD6, SYCP3, SYMPK, SYNCRIP, SYNE1, SYNE3, SYNRG, SYPL1, TACC3, TADA2A, TAF12, TAF8, TAFA2, TALDO1, TANC2, TAP2, TARBP1, TARDBP, TBC1D22A, TBC1D24, TBCA, TBL1X, TC2N, TCAF1, TCEANC2, TCERG1, TCF25, TCF4, TCF7, TCF7L2, TCHP, TDG, TEPSIN, TERF1, TERF2, TERF2IP, TFAM, TFCP2, TFG, TGFBI, TGFBR2, THEM4, THOC5, THRAP3, TIAL1, TIMM22, TIMM29, TIMP1, TINF2, TLN1, TLR1, TLR2, TM2D3, TMA7, TMBIM6, TMC6, TMC8, TMCC1, TMCC3, TMCO1, TMED2, TMED4, TMED5, TMED9, TMEM106A, TMEM109, TMEM120A, TMEM123, TMEM131, TMEM131L, TMEM134, TMEM161B, TMEM168, TMEM18, TMEM181, TMEM184B, TMEM205, TMEM219, TMEM223, TMEM248, TMEM258, TMEM33, TMEM59, TMEM87B, TMOD3, TMPO, TMT1A, TMX1, TNFAIP8, TNFRSF10A, TNFSF13B, TNFSF14, TNFSF8, TNIK, TNPO1, TNPO2, TNPO3, TNRC6A, TOB2, TOM1, TOMM20, TOP2B, TOPBP1, TOR1AIP1, TOR1AIP2, TP53, TPK1, TPM1, TPST2, TPT1, TRA2A, TRABD, TRAF3, TRAF5, TRAPPC14, TRAPPC3, TRIM13, TRIM23, TRIM24, TRIM25, TRIM33, TRIM38, TRIM41, TRIM65, TRMO, TRMT1L, TRMT2B, TSC1, TSC22D2, TSEN54, TSPAN3, TSR1, TSR2, TTBK2, TTC14, TTC21B, TTC9C, TTF2, TTN, TUBA1A, TUBA4A, TUBGCP3, TUT4, TWF2, TXN2, TYW1B, TYW3, UBA1, UBA3, UBAP2L, UBASH3B, UBE2A, UBE2D2, UBE2D3, UBE2E3, UBE2G1, UBE2K, UBE2L3, UBE2N, UBE2Q1, UBE2S, UBE3B, UBL3, UBL5, UBP1, UBQLN1, UBQLN2, UBR1, UBR5, UBTF, UBXN1, UGGT1, UGP2, UHMK1, ULK1, UPF1, UPF3A, UQCRC2, UQCRH, URM1, USF2, USO1, USP22, USP3, USP34, USP4, USP40, UTP3, UVRAG, UXT, VAPA, VAPB, VDAC1, VDAC2, VDR, VEZF1, VHL, VKORC1L1, VMA21, VOPP1, VPS28, VPS36, VPS41, VPS53, VPS8, VRK3, WAC, WAS, WASHC1, WBP11, WBP1L, WBP4, WDFY1, WDR33, WDR43, WDR45B, WIPF1, WIPF2, WIPI2, WWC3, WWP1, XBP1, XPO6, XRN1, XYLT2, YLPM1, YPEL2, YTHDF3, YWHAE, YWHAG, YWHAH, YWHAZ, ZBTB16, ZBTB33, ZBTB34, ZBTB37, ZBTB39, ZC3H10, ZC3H7A, ZC3H7B, ZDHHC18, ZDHHC7, ZEB2, ZFAND5, ZFAND6, ZFHX3, ZFP14, ZFX, ZMPSTE24, ZNF101, ZNF12, ZNF121, ZNF160, ZNF24, ZNF274, ZNF316, ZNF318, ZNF37A, ZNF397, ZNF398, ZNF407, ZNF430, ZNF431, ZNF506, ZNF518A, ZNF525, ZNF526, ZNF592, ZNF641, ZNF652, ZNF689, ZNF714, ZNF766, ZNF785, ZNF791, ZNG1B, ZSCAN30, ZYG11B, ZZEF1

Column: Data_Sheet_2.xlsx-Table_S12-Unnamed_1
Caption: Click here for additional data file
Genes (10): ANKRD12, CDC34, DENND4B, EIF4G2, HAGH, PALS1, STAT3, UBE2B, YWHAQ, ZNF587

Column: Data_Sheet_2.xlsx-Table_S13-Table_S13_Overlapping_genes_between_the_MAPK3_ppi_String_network_and_the_turquoise_WGCNA_co-expression_module
Caption: Click here for additional data file
Genes (12): ARRB2, ATF2, BRAF, DUSP3, DUSP6, KRAS, LCP2, MAPK1, NFKBIA, RHOA, SOS1, TP53
